Paper: PMC11484070
Source: Rummagene, which extracts columns of genes from supplementary tables. Genes are given as human symbols even where the study used another organism, and not in the table's order.

Column: fgene-15-1405588.nxml-TABLE_1-Name_of_gene
Genes (7): HOXA9, TP53INP2, FGF10, PSMA1, ACSL1, CRTC2, KLF6
